Paper: PMC11904958
Gene lists read by software from the paper's tables and supplementary files (Rummagene). Names were converted to human gene symbols, whatever the organism studied; row order is not kept.

Column: ADVS-12-2410747-s001.pdf-8-Unnamed_0
Genes (5): FN1, TJP1, WT1, POLR3E, PDP1
